Gene lists read by software from the paper's tables and supplementary files (Rummagene). Names were converted to human gene symbols, whatever the organism studied; row order is not kept.

Genes (8): CLN5, USH2A, RHO, BBS12, ARL2BP, ARL6, MYO7A, COL2A1
Column: mv-v31-69.nxml-Table_2-Gene

Genes (7): ARL2BP, COL2A1, CLN5, USH2A, ARL6, BBS12, MYO7A
Column: mv-v31-69.nxml-Table_3-GENE

Paper: PMC12085215
